Paper: PMC6746152
Gene lists read by software from the paper's tables and supplementary files (Rummagene). Names were converted to human gene symbols, whatever the organism studied; row order is not kept.

Column: v1.xml-Table_I-Symbol
Genes (23): AGPAT5, AKAP10, ALDH1L1, ARID4B, ARK2N, BNIP3L, EMX1, GAL3ST4, GRPEL2, KCNH1, KPTN, MANBA, MRPS9, PDSS1, PINX1, PUS10, SCPEP1, SH2D4A, SNTB2, TMEM140, TMEM187, TXNIP, XIAP
